Paper: PMC5068730
Source: Rummagene, which extracts columns of genes from supplementary tables. Genes are given as human symbols even where the study used another organism, and not in the table's order.

Column: tp201599x5.xls-Sheet1-Gene
Caption: Click here for additional data file
Genes (5): SCN10A, SCN11A, SCN3A, SCN5A, SCN9A
